Paper: PMC12166258
Source: Rummagene, which extracts columns of genes from supplementary tables. Genes are given as human symbols even where the study used another organism, and not in the table's order.

Column: CPT-118-242-s001.pdf-7-Unnamed_0
Genes (8): C5AR1, C1R, C1QA, C3AR1, C1S, C3, C5, C1QB
